Gene lists read by software from the paper's tables and supplementary files (Rummagene). Names were converted to human gene symbols, whatever the organism studied; row order is not kept.

Genes (17): EGFR HADHA FOXM1 PROM1 HSD17B2 VPS13C MRTFA ADSL SGSM3 SCAF11 DPYSL5 TAGLN2 ADARB2 PDS5A KHK PRKCA UBE4B
Column: 41541_2025_1139_MOESM2_ESM.xlsx-Data_S4-Unnamed_15

Genes (18): DPYSL5 SCAF11 HADHA MRTFA ARID2 KHK HSD17B2 VPS13C ADSL TAGLN2 PDS5A ADARB2 SGSM3 PRKCA UBE4B LRRC4C DTD1 KIR3DL3
Column: 41541_2025_1139_MOESM2_ESM.xlsx-Data_S5-Unnamed_15

Genes (7): FAM13A SLC4A4 TRAPPC9 LOXL2 ARID2 VPS13B SCAF11
Column: 41541_2025_1139_MOESM2_ESM.xlsx-Data_S6-Unnamed_15

Genes (10): SLC4A4 CNTN6 FAM13A ARID2 SCAF11 DCAF1 LOXL2 CAND2 TRAPPC9 SORCS1
Column: 41541_2025_1139_MOESM2_ESM.xlsx-Data_S7-Unnamed_15

Genes (17): KIR2DL3 MPPED2 NFIC PRKCA ELP4 PAX6 MAPK10 CFAP44 DCAF5 SPICE1 OSBPL5 LRRC4C ZFPM1 IMMP1L ACTN1 NPFFR2 DCDC1
Column: 41541_2025_1139_MOESM2_ESM.xlsx-Data_S8-Unnamed_15

Paper: PMC12062381
